Paper: PMC7368136
Gene lists read by software from the paper's tables and supplementary files (Rummagene). Names were converted to human gene symbols, whatever the organism studied; row order is not kept.

Column: ACR2-2-407.nxml--Human_Gene
Caption: of plasmid DNA. Expression levels of each gene were normalized to GAPDH (see Table **1**)  Primer sequencesACANCOL2A1COL10A1FSTL1GAPDHMMP13RUNX2
Genes (7): ACAN, COL10A1, COL2A1, FSTL1, GAPDH, MMP13, RUNX2
